Gene lists read by software from the paper's tables and supplementary files (Rummagene). Names were converted to human gene symbols, whatever the organism studied; row order is not kept.

Genes (7): F2, C2, C5, C4A, C7, C3, C6
Column: foods-14-02623.nxml-Table_1-Sample_Code; foods-14-02623.nxml-Table_6-Sample

Paper: PMC12345993
